Paper: PMC4104296
Gene lists read by software from the paper's tables and supplementary files (Rummagene). Names were converted to human gene symbols, whatever the organism studied; row order is not kept.

Column: v1.xml-Table_1-HumanOrtholog
Genes (73): LARS2, NDUFS1, COX6B1, CYC1, NDUFA10, MRPL37, HCCS, NDUFB11, NDUFA12, NDUFA7, FXN, NDUFS2, SDHA, COX6C, MRPL2, NDUFA13, NDUFS4, UQCRH, COX6A1, NDUFB9, COX5B, NDUFB5, MRPS10, NDUFS6, SLC25A44, NDUFB2, COX17, NDUFB10, NDUFA2, COX15, MRPL47, UQCRFS1, NDUFC2, YARS2, SDHD, UQCRB, COX10, NDUFS5, UQCRC1, MRPL12, NDUFV2, SYNJ2BP, MRPS33, NDUFB3, UQCRQ, NDUFA8, COX7C, MRPS9, NDUFB6, NDUFV1, NDUFA1, COX5A, TPK1, SDHB, SLC25A32, NDUFB8, SDHC, COQ7, MTCH1, NDUFB7, UQCR11, NDUFB4, NDUFS8, TRIT1, NDUFS7, NDUFAB1, MRPS5, NDUFA5, UQCRC2, NDUFA6, COX11, NDUFS3, NDUFA9
